Source: Rummagene, which extracts columns of genes from supplementary tables. Genes are given as human symbols even where the study used another organism, and not in the table's order.

Genes (33): ABO, ACKR1, ADCYAP1, ASPM, CAMP, CCR5, CD4, CD46, FUT1, FUT2, IL10, IL16, MC1R, MCPH1, MSX1, NCAN, NGF, NTRK3, ODC1, OXTR, POMC, PRSS12, RHD, RNASE1, SOD2, TAS2R13, TAS2R38, TAS2R4, TAS2R40, TAS2R8, TGM4, ZAN, ZP2
Column: pgen.0020163.st002.doc-0-Gene
Caption: between hominoids and Old World monkeys in 4-fold degenerate sites, from 41 autosomal genes (**Table S2**)  Accession Numbers for Genes Used in Primate Fourfold Degenerate Site Comparison(103 KB DOC)  Click here for additional data file

Paper: PMC1592237
